Paper: PMC5822448
Gene lists read by software from the paper's tables and supplementary files (Rummagene). Names were converted to human gene symbols, whatever the organism studied; row order is not kept.

Column: mp2016259a.nxml--Gene
Caption: we found a significant association with 11q.12.2 (rs174576, P=1.34 × 10−10, OR=1.13; Figure 2, **Table 2**)  Summary of the meta-analysis combining the Japanese BD samples and PGC-BD datasets (P<1 × 10−7)FADS2NFIXMAD1L1TRANK1ODZ4MLL2SYNE1
Genes (6): NFIX, TRANK1, TENM4, FADS2, SYNE1, MAD1L1

Column: mp2016259x5.xlsx-STable5-Unnamed_4
Caption: Click here for additional data file
Genes (14): RHEBL1, TOP6BL, SPTBN2, SYNE1, TRANK1, FEN1, FADS2, TMEM258, FADS1, NFIX, MAD1L1, DDN, TENM4, MYRF

Column: mp2016259x2.docx-2-
Caption: Click here for additional data file
Genes (7): NCAN, ADCY2, CACNA1C, ANK3, TENM4, TRANK1, DHH

Column: mp2016259x2.docx-8-Unnamed_3
Caption: Click here for additional data file
Genes (5): TENM4, TRANK1, NFIX, MAD1L1, FADS2

Column: mp2016259x4.xlsx-Stable2-Unnamed_4
Caption: Click here for additional data file
Genes (14): FADS1, PFAS, TMEM258, FEN1, MYRF, CPNE8, RASAL2, MAD1L1, LARGE1, FADS2, SLIT1, CTC1, ARHGEF15, DAGLA
